Source: Rummagene, which extracts columns of genes from supplementary tables. Genes are given as human symbols even where the study used another organism, and not in the table's order.

Genes (22): CCR5, COX7B, CYP27B1, DDX1, DHX37, E2F5, EIF4A2, GPD2, GPR135, HSBP1, HSD11B1, KPNA2, LIPA, MAOB, MAP3K3, PDE6D, STYXL1, TNFRSF12A, TOMM70, TSPO2, WDR93, ZFP3
Column: mmr-15-03-1172.nxml--Gene
Caption: of additional genes was greater in the adjacent samples than in the HCC samples (**Table I**)  Gene expression profiling of HCC and adjacent samplesHSD11B1KPNA2COX7BLIPAZFP3EIF4A2TNFRSF12AMAP3K3MAOBCCR5E2F5TOMM70APDE6DDHX37WDR93HSBP1DDX1TSPO2GPD2CYP27B1STYXL1GPR135

Paper: PMC5367325
